Source: Rummagene, which extracts columns of genes from supplementary tables. Genes are given as human symbols even where the study used another organism, and not in the table's order.

Genes (12): BAZ1A, BAZ1B, BRD2, BRD3, BRWD3, CECR2, CREBBP, EP300, KAT2A, SMARCA2, SMARCA4, TAF1
Column: 1866-1955-5-4.nxml--Protein
Caption: acetylation are strongly linked to complicated diseases, such as cancer and neurodevelopmental disorders (Table **1**)  BCPs implicated in neurodevelopmental disordersBAZ1ABAZ1BBRD2BRD3BRWD3CECR2CREBBPEP300GCN5L2SMARCA2SMARCA4TAF1

Paper: PMC3585942
